Paper: PMC10651914 (part 2 of 3)
Gene lists read by software from the paper's tables and supplementary files (Rummagene). Names were converted to human gene symbols, whatever the organism studied; row order is not kept.

Column: 41467_2023_43181_MOESM13_ESM.xlsx-pCombinedCD8_0v28_DEG_230320-Unnamed_0
Caption: cell subset, on day 0 (malaria) compared to day 28 (post treatment (Supplementary Data **10**)  Supplementary Dataset 10
Genes (461): MCL1, WDR83OS, LAT, MYADM, MATK, PTPRC, RPL17, RPL37A, RPS17, MT-ND5, CST7, IFITM1, FMNL1, MT-ND1, RAB8B, FTH1, ANKRD44, AUTS2, PRDM1, RBM8A, RASGEF1B, RAP1A, VAMP2, IFI16, DDX5, BIN2, LYAR, CD63, RALA, RELB, C1orf21, LAG3, SPCS3, TRAF3IP3, DDI2, SELL, CLIC3, NACA, PDE4B, RAB9A, NCOR2, CCL5, RPL39, FXR1, SLC2A3, SLC7A5, RNF19A, C12orf75, RPS8, ARHGAP45, FOSB, TAMALIN, ZNF267, JAK3, SMAP2, CIAO2B, CD5, TOB1, TRMT112, CEBPZ, PGK1, RGCC, RNF139, GLCCI1, STOM, CD3E, SRSF3, GNLY, PPP1CA, TYMP, SOCS3, GZMA, PTPN7, JMY, HMGB2, RANBP2, NDUFA13, CHMP1B, ARID5A, XRN2, KLF2, SBNO2, IFRD1, TAF1D, NINJ1, H2AX, PIM3, ATF3, TPM4, ELOB, MAZ, PBXIP1, SUPV3L1, MACROH2A1, TGIF1, IRS2, CAPZA1, ATM, CD44, RPS26, FYB1, BHLHE40, CYTIP, TXNIP, MYL12A, SAT1, B2M, EVL, SRSF2, SYAP1, ICOS, RASSF3, RSRC2, TRAF4, APOL6, AKNA, EMP3, SEPTIN7, IER2, LDHA, HSP90B1, IER5L, FKBP11, LSP1, MICOS10, PET100, BAZ1A, CCL3, CTSW, REEP5, S100A4, PRKCB, NHERF1, ZFP36L2, HSPH1, PLAC8, CD2, ATRX, GNG2, DNAJC1, GZMB, SNX9, ARPC5L, BCL9L, MYH9, ARID4B, TPT1, MYBL1, CXCR4, H2AJ, ANXA6, GLIPR1, GUK1, NAMPT, MAP3K8, TBC1D10C, JMJD6, ZFPM1, FOS, NR3C1, REL, LRRFIP1, EZR, ZBTB1, KLF3, ID2, GAPDH, NIPBL, H1-10, IFI27L2, TNFAIP8, IL2RG, HLA-DPB1, ITGB2, PSMB9, SIRAL2, HLA-E, GZMK, NUP98, PRF1, IRF2BP2, LTB, LDLRAP1, SDF2L1, SMAD7, HLA-F, CREM, UBTF, CCR7, RPS3, JMJD1C, RESF1, RPL41, FKBP5, GPX4, KMT2A, STK4, CCL4, FGFBP2, RHOH, RGS2, GSPT1, BTG2, UPP1, CD3D, MT2A, DSTN, PDE7A, CNOT6L, CCND2, LRRC8C, ELF1, HSPA8, TSPYL1, OAZ1, IER5, INTS6, MT-ATP6, JUN, EIF4A2, UQCRQ, YWHAQ, RPL31, IRAG2, HSPE1, CORO1A, MT-ATP8, H3-3A, ARL4A, CD52, GPRIN3, RPL3, TRAF3, SFPQ, RPL26, LBH, NR4A2, CLEC2D, NSMCE3, CD47, ACTN1, MYL6, NDUFA6, C16orf54, MT-ND4L, HLA-DPA1, PTP4A1, ATP5MG, CHLSN, EPB41, UQCR11, PDE3B, APBB1IP, RPL4, MPHOSPH8, IDS, HLA-DRA, GNAI2, BORCS5, NR4A3, MT-ND3, SERPINB1, PRP4K, PFN1, NXT1, MYC, PRKCH, BCL11B, ZBTB20, NFKBIA, HIF1A, SURF4, FAM107B, SCAF11, RBMX, DNAJB1, RNF145, TMSB10, TSPYL2, CNOT1, ITGB1, SUN2, TNRC6C, BRD1, CTLA4, SETD1B, APMAP, IDI1, SF1, RPS10, BRD9, ZEB2, IL7R, RSRP1, PPIB, CD6, SGK1, CDKN2D, SEC61G, CD99, BIRC2, ARHGEF1, CLEC2B, AMD1, FCMR, RBM38, RPL38, AGO2, H4C3, GPSM3, H2AZ1, AHNAK, NEU1, TNRC6B, USP36, PPP1R12A, JUND, TUBA4A, CCDC57, KLF6, COX6C, IFITM2, FCGR3A, GABARAPL2, HLA-DRB1, ZC3HAV1, HOPX, ATP5ME, AAK1, SH3BGRL3, ITM2B, SH3KBP1, MARCKSL1, RNF138, SYTL3, ODC1, METRNL, NPDC1, NOP58, ITGA4, MYL12B, RPS28, RPL37, LCK, IRF2BPL, FASLG, PTGER4, HNRNPL, UBE2S, VTI1B, WSB1, CMC1, RPS21, GPR183, DYNLL1, DUSP2, HNRNPH3, PIP4K2A, DDX21, HLA-C, CD74, BTN3A2, HSPD1, CMC2, HIPK1, RPL36, ITK, RPS29, BATF, TENT5C, HSP90AB1, AP1M1, SRSF7, CD8B, TPM3, LDHB, MBNL1, MT-CO1, YPEL3, SLC38A1, HLA-DQB1, LIMD2, S100A11, SYNE1, TANK, ARPC2, RPS14, FAM177A1, KLRD1, RGS1, CD69, CD81, HSPA5, APOBEC3G, RILPL2, ETS1, IFNG, KLRB1, ID1, SDCBP, CD48, CIB1, CRYBG1, YPEL5, CEMIP2, GZMM, BACH1, TNF, H3-3B, ZFP36, RPS27, FOXP1, PLAAT4, CD3G, RALGAPA1, CRIP1, ACTB, TYROBP, MIDN, GADD45G, EML4, JUNB, IRF1, FURIN, YARS1, MT-ND2, ORAI1, CSRNP1, CDK17, AKAP13, MAL, VIM, SKAP1, PLP2, TLE5, GDE1, ISG20, ADGRE5, MYO1F, CD27, RIPOR2, H2AZ2, DDX17, KDM6B, SF3B5, MSN, ARL4C, RPL36A, ZBTB43, BTG1, LGALS1, FYN, NKG7, ZNRD2, NELL2, PSMA2, ANTKMT, EPSTI1, TNIP2, GZMH, IFNGR1

Column: 41467_2023_43181_MOESM6_ESM.xlsx-Supplimentary_Table_S4_NK_marke-gene
Caption: markers as CD56bright, Transitional, IFNγ+ Adaptive, IFNγ- Adaptive and PD1+ NK cell subsets (Fig. **3**)  Supplementary Dataset 3
Genes (349): PTMS, AREG, HES6, HIPK2, F2R, KLRB1, PLEKHO1, TUBA1B, PLAC8, RPS18, RGS2, MATK, SERPINE1, PTPN12, XCL1, MT-CO3, MAF, PGAM1, AHNAK, SERPINB9, SPTBN1, ABI3, COTL1, CCL3, CMC1, KIR3DL2, GGA2, HLA-DRB1, DUSP4, RPLP1, NCOR2, IL18RAP, ATP6V0B, CLDND1, ITGAX, CCL5, CD27, NUCB2, TSPYL2, HVCN1, IKZF3, XBP1, MAFF, C1orf21, CST7, SLBP, IL7R, NKG7, TNFRSF1B, UAP1, MGAT1, EIF4EBP1, EFHD2, PPP1CA, DUSP2, GPR65, ANKRD28, KRT86, MXRA7, PSMB8, TUBA4A, CRTAM, SERPINB1, CD74, GADD45A, PPIB, FES, UCP2, FGFBP2, AKAP5, KIR2DL4, APOBEC3C, MAP3K8, HLA-DQA1, CARD16, XCL2, LGALS1, ENC1, FLNA, CD300A, LPCAT1, CITED2, NR4A2, SPON2, TPM4, GTF3C1, NEIL1, RAMP1, PRDM16, CLEC2B, HSH2D, CD52, TNFRSF18, NR4A3, GBP2, HSPD1, CTSW, ARID5B, TOX, JAG1, CHST12, SEC61B, ZEB2, TNFAIP3, REL, PPP1R15A, TMSB10, DBI, CHMP1B, RABAC1, MTSS1, PPP1R14B, CEBPD, PDE4B, KLF4, NRIP1, IGFBP4, NFKBIZ, ALOX5AP, CD84, DDIT4, TRIM8, GOLGB1, ATP1B1, VIM, SCX, KDM6B, HLA-DPB1, RPLP0, HLA-DRB5, TSPO, NEU1, SOCS3, DOCK5, DUSP5, CNN2, TIMP1, ARPC2, NASP, LYN, NCR3, SLC7A5, IL2RB, CCL3L1, C1orf162, SELL, TNF, PNP, LAG3, SH2D1B, FCRL6, IFIT2, RGCC, SRGN, LIMS1, IFNG, LAIR2, EGR2, NR4A1, HOPX, RPS12, CAPG, BEX3, FTH1, PLEK, ELL2, PRSS23, SH3BGRL3, DENND3, TTC38, ATP1B3, JUN, S100A4, CAP1, PFN1, ZBTB16, ICAM1, RGS16, CTSC, S100A10, GNA15, RAB11FIP1, ITGAD, SEC14L1, TYROBP, LTB, HERPUD1, ACTB, CX3CR1, AUTS2, KIR2DL3, FOSB, SPCS1, FTL, GZMH, CD38, CD8B, FAM43A, TGFBR3, FCGR3A, ORAI2, PIM3, DUSP1, SCML1, LMNA, ITM2A, RNF19A, TLE1, NFKB1, HLA-DPA1, OASL, GZMK, SYNGR1, KLF10, GSN, LAT2, CD63, PTPN7, GK5, IER5L, S1PR5, NFKBIA, PMAIP1, HLA-DQB1, IER2, NCAM1, EMP3, LMAN2, PDCD1, AGPAT5, ZFP36L1, SLC15A4, PTPRE, SPRY2, SYNE2, FOS, CCL4, CRIP1, PFKFB3, CXCR3, APOBEC3G, SLA, PRDM1, ANXA2, PSAP, IL32, TAMALIN, LGALS3, RORA, S100A6, SLFN13, EZR, HLA-DRA, NINJ1, SOX4, EVA1B, KDM4B, TFDP1, ITGB7, NCF1, ITGB1, KLF6, TXNIP, SAMSN1, RPS2, PRDX1, IGFBP7, VCAM1, TNFSF14, ZBTB38, CLIC1, GATA3, DSTN, CCR7, C12orf75, ACOT7, SLC5A3, SMS, GPR183, PRF1, CD69, CEP78, KRT81, PYHIN1, DAAM1, KLRD1, KIR3DL1, METRNL, YBX3, CCL4L2, PLCG2, PARD6G, ZFP36, KIR2DL1, IER3, CLIC3, MYO1G, EGR1, IFITM3, LMNB1, FCER1G, DTHD1, ITGA4, TIPARP, CYBA, ANXA1, PMEPA1, PTGDS, PEBP1, RGS1, GAPDH, S100A11, CD83, CEBPB, GNLY, MYC, B3GNT7, ID1, KDM5B, KIF21A, ITGA5, NFKBID, IRF7, TENT5C, COL6A2, ACTG1, GZMA, EEF1A1, ID2, GOLIM4, GADD45B, LYAR, JUNB, KLRC1, ATP2B1, KLRC2, HAVCR2, ADGRG1, PLP2, ANXA5, GZMB, ACTN4, ASCL2, KLRF1, MYOM2, FKBP11, AKR1C3, CD160, BHLHE40

Column: 41467_2023_43181_MOESM15_ESM.xlsx-Bcell_day0vday28-gene; 41467_2023_43181_MOESM15_ESM.xlsx-Bcell_day0vday28-gene_1
Caption: for whisker lines. See also Supplementary Fig. 21-22, Supplementary Table 7 and Supplementary Data 11-**12**  Supplementary Dataset 12
Genes (233): POLR2L, MBP, EBI3, VDAC1, NME1, EIF2S2, ISG20, CDV3, HLA-F, SKIL, NFKBIE, TNFRSF1B, ZBTB32, ATP5F1E, NMT1, CFLAR, COX6C, DPP7, TMEM256, SLC25A6, NAA38, JAK3, KCNN3, MTPN, RPL38, UQCR11, RPLP1, RHOC, GLIPR1, CCND2, S100A10, GLO1, ACTG1, IDS, TMA16, IFITM2, GARS1, RPL36, RBIS, NUCLEOLIN, RPS28, ISG15, SEPTIN7, ZFP36L2, MT-ND4L, PELI1, CBX1, KLHL14, ATP5ME, H3-3B, SARS1, S100A8, PTMA, ARHGDIB, STAT1, ATP5MF, MT-ATP6, RPL35, PTP4A2, KLF2, MT-ATP8, RNF125, SRP14, RPL31, STX11, MARCHF1, FXYD5, SARAF, EGR1, NDUFB1, TLE5, PFDN1, MTHFD2, GAS6, HSP90B1, NSA2, PEBP1, RPL17, PSMD14, SLC7A5, CPT1A, HNRNPDL, RPS29, CD55, PIKFYVE, ARPC5L, CALM1, PITPNB, CHAC1, HLA-DRA, RPS15, TLE1, YWHAE, HMGB1, MT-CO3, DMAC2L, SLC3A2, PTPN11, GET3, DNASE2, CLIC1, RPL34, MS4A1, ENO1, RPS27, CDKN1A, PARP9, PSMB6, TARS1, RAD23B, YARS1, PMEPA1, HNRNPAB, RGCC, SDC1, UFC1, GPX4, NR4A1, S100A9, RNPS1, MMADHC, FOSB, APOL6, POU2AF1, HLA-DPB1, RPS15A, ARID3A, RPS26, HLA-C, ITGB1, SOCS3, CYB5D1, VSIR, C16orf54, TOMM7, SLIRP, H1-2, PTPN1, MAP3K8, RNF145, MYADM, TMSB10, SNN, CREM, GNA12, EZR, PIM2, TXNIP, WARS1, CHCHD10, EIF1AX, CCDC6, ATP11C, PLEK, MTMR1, S100A6, RPL36A, H3-3A, RPS10, CARS1, YPEL5, KLF4, HLA-DPA1, COX7C, ACTB, MVP, PSMA2, PDCD10, MT-CO1, ASNS, NDUFA1, ELOB, RPS2, FXYD1, HIF1A, MT-ND3, SPSB1, TP53INP1, RPL14, RPL26, DDIT4, RACK1, GNG2, NDUFA13, CIAO2B, LRRFIP1, JUND, BIRC3, SMC3, RPS21, DNMBP, RPL35A, HLA-DQA2, KDM6B, PDCD4, SNX8, RPL37, IRAG2, THEMIS2, BTG2, ATP6V1F, PHGDH, PTPN18, CNOT1, RPL39, RPL41, ANKRD36C, UQCRB, RGS19, EPRS1, ACBD3, RASGEF1B, SERF2, OAZ1, SEPTIN6, IL6, KLF3, H2AZ1, SQLE, TOMM5, INO80D, PET100, MT-ND2, CD48, PDLIM1, ANXA4, RPL37A, PALM2AKAP2, CD79A, CTSA, CLIP1, NINJ1, RPS17

Column: 41467_2023_43181_MOESM12_ESM.xlsx-Supplementary_Table_S16_TOPDEGb-Unnamed_0
Caption: Effector memory and Cytotoxic effector cells were identified (Supplementary Fig. 18A, B, Supplementary Data **9**)  Supplementary Dataset 9
Genes (1148): TFRC, CCDC12, DNAJA1, IL2RG, S100A10, JMY, PRPF38B, BSG, IKZF3, ZBTB38, NOSIP, UBXN4, CEMIP2, GIMAP7, SSBP4, PAFAH1B1, RPL38, METRNL, SELL, BCAP31, MYLIP, S100A4, SNX9, EIF4A3, PPP1CA, SEC11C, FLNA, C1QBP, PSMB1, H2AZ2, PRKCA, THRAP3, ADD1, TUBA1A, RPL17, SPOCK2, ARID4B, BCL2, RALGAPA1, RNF126, NR4A3, PIN1, MAZ, IFNGR1, SAMSN1, RPL36AL, PPM1G, ARRB2, LMAN2, TBCB, PGK1, ARMH1, COPS6, GNG5, RER1, AKNA, S100A11, ARID5B, SPSB3, HNRNPA2B1, SRSF7, SFXN1, GUK1, FAM89B, RSL1D1, MIDN, RAB29, EIF3H, ARHGDIB, SYTL3, ARAP2, RPS26, ZFP36, SELENOS, PSMB9, UBL3, CAMK4, RAB5C, MAP2K2, MYL6, ALG13, TNFAIP8, RAB5IF, HSPA5, CNN2, CYBA, TAX1BP1, UBE2L3, EIF3L, CD55, LTB, RASSF1, DNAJC3, MMP24OS, RASGEF1B, TMBIM6, ANXA2, RPL11, RIOK3, GNAI3, FBL, PDIA6, GZMA, ODF2L, RPL35, SYF2, SEPTIN6, SLFN5, CEP78, PBXIP1, RALA, TPM4, RBX1, AKIRIN2, SLBP, RPS9, ACTB, RPL10A, UBE2F, PPA1, CDC42EP3, RPSA, ACTR3, MRPL54, LLGL2, PDIA3, MGAT4A, PGRMC2, GGNBP2, TAPBP, RAB27A, FAM53B, RPS23, ARL6IP5, TMEM59, LSP1, CFL1, NARF, BUB3, MIER1, ATP2B4, AP1M1, CXCR4, FNBP1, RPS4Y1, MT-ND5, ABI3, EMC3, GYPC, FHIP2A, TLE5, LAMTOR4, PSME1, SKAP1, MIDEAS, DDHD1, PLEKHA2, GPR183, YWHAZ, TFDP2, LAP3, ATP5PO, JAK1, RAB8B, AHNAK, CD7, SPAG9, NINJ1, RAP2B, UQCRB, ANXA5, TMEM243, FBXO34, CTSW, RPL30, COMMD7, MRPS33, BRD7, HMGN3, TESPA1, RASSF5, EEF2, MAML2, CLDND1, TSEN54, ABHD17A, POLR2J, YPEL3, EID1, CMIP, CD44, STUB1, CSTB, C19orf53, ZNHIT1, BUD31, PLAC8, CD8B, SCAF11, HIF1A, SS18L2, PLEKHO1, SEC61G, C1orf21, PPP1R16B, TNFRSF1B, PRKX, JUND, TERF1, TAMALIN, LRRC75A, RPLP1, ARID1B, MAFF, BIN2, P4HB, RASGRP1, SERPINB9, TMX4, SMCHD1, RPS11, ID1, GALNT11, NKG7, NDUFB10, KMT2E, RPL19, ATG12, C1orf56, PRR13, CD6, JMJD6, COX5B, SATB1, S100B, RPL23, LEF1, EFHD2, YBX3, COPE, PTPN22, ATP6AP2, GPR65, FDX1, CLEC2B, MAPKAPK2, NEU1, PTMA, NHERF1, SEPTIN7, COX4I1, NFATC2, CDK17, MAGOH, HLA-DRB1, JPT1, TUBA1B, RTF1, TGFBR2, PREX1, DERL1, CD27, ITGB1, COMMD6, TANK, CASP4, XRCC5, RTN4, HAPSTR1, GZMB, VIM, IER2, DDX46, RAPGEF1, MYO1F, BEX3, KANSL1, RPL37A, ZEB2, APOBEC3G, DCTN3, ARF5, GNG2, TAOK3, FKBP8, CD3G, CHCHD10, DNAJB6, STAT3, COX6A1, EVL, HLA-E, C12orf75, BLOC1S1, SRRM2, CCSER2, NAA50, BBLN, CITED2, ITPKB, JUNB, LDLRAP1, IL4R, ATP6V0B, RPL21, PPIA, SAMD9, DYNLRB1, STK10, TPI1, IFRD1, CAST, PIK3R1, GPR18, ACTN1, HP1BP3, JUN, KIF5B, ARHGEF1, CHD1, EHD1, CDC14A, PPIB, PIM2, STOM, HMGN2, TMEM50A, SKIL, AKAP13, FYN, RPS25, CTDNEP1, CALR, C12orf57, SSNA1, EEF1A1, RPS16, SCML1, IQGAP2, DUSP4, SOD2, MACF1, PAXX, RACK1, DR1, LSM8, SAMD3, LYST, CDC42SE1, RPL26, PSMD4, IFITM2, TXK, BTG2, TSPO, ELF2, SLA2, RPL29, BAX, RPL36, GTF3C1, EMC7, CCNH, HSP90AA1, MAP1LC3B, COTL1, NPM1, BTF3, DDX6, CNOT2, PSMA7, EEIG1, YIPF5, TMEM9B, FAM107B, PPP1R14B, BACH2, MXD4, EIF4B, VASP, SYTL1, CREM, RGS1, CTSD, ZAP70, RPS6, RNF115, FAM133B, TTC3, UFD1, WNK1, ARHGAP30, ARF6, BICDL1, CD69, AIF1, RPS15A, PSMC3, STK17A, CCL4, KLF2, HMGB1, ARPC5, OSTF1, KLRB1, IMPDH2, AGO2, NUCB2, SNAPC1, MAP2K3, ZEB1, SEC11A, IL32, TBC1D10C, H2AJ, LSM5, S1PR4, RPL8, CCDC57, CCNDBP1, CARS1, ARIH2, NDUFS5, SH3BGRL3, SERPINB1, MSL3, PRPF40A, ZFPM1, PRELID1, GSPT1, LAIR2, DIAPH1, OPTN, GZMM, VPS4B, ARPC4, ATG2A, SEC61B, BRD2, RPL37, RPL24, DUSP11, H3-3B, MATK, SLC75A1, ADGRE5, MYO1G, BHLHE40, GRK2, ATP1B3, RILPL2, GON4L, ARPC3, HLA-F, MEAF6, ATP6V1F, SERINC5, ATF7IP2, PTPRC, PARK7, PRKCB, SARAF, RPL3, CDK2AP2, TRMT112, LAMTOR1, RHOA, RSRP1, TRAT1, BPTF, PLIN2, JTB, ID3, SCAND1, NAF1, LDHB, GLS, ANKRD11, COX5A, CYCS, NCK2, ID2, FCGR3A, GNLY, HLA-DRB5, HLA-C, CDC34, CD247, TMF1, UBB, AP2S1, GATA3, KDM5A, ARF4, ROCK1, PFN1, CHMP1B, RPS19BP1, CCDC107, DUSP10, RPS21, IFITM1, RPS12, SRP14, ADGRG1, COX8A, TCF7, PLK3, POLR3GL, PLP2, PPP1CB, NIBAN1, RAB2A, MAF, ARPP19, AUTS2, UPP1, ZFAND6, CLTB, RPL34, ANXA1, HDAC1, GPCPD1, NAPA, USP3, RPS2, RPL9, NUB1, SELENOT, TPM3, FCMR, DRAP1, PSMB6, HLA-DRA, KTN1, SH3GLB1, RPS13, HLA-A, CD3D, RPL41, RPS28, AP3S1, PHACTR2, APBB1IP, DGKA, RELB, HDGF, SOCS3, VAMP5, SRI, HCLS1, CD2, SKI, FIS1, HLA-B, CCL5, LRRFIP1, DEK, KLRD1, OAZ1, GABARAPL1, SH3BGRL, CD99, ANXA11, CYC1, RNPEPL1, GOLGA4, ADRM1, SUN2, CD74, WAC, VPS13C, RPL23A, EIF2S3, RPS27, IL7R, TMEM123, CD52, SLC7A5, PPDPF, GBP5, DOCK8, SPTY2D1, SC5D, SF3B2, PGAM1, TPT1, BTG1, EBP, HLA-DPA1, RPL12, ACTN4, SIK3, RNF138, ALOX5AP, ACTR2, IQGAP1, RPL15, BEX2, IER5L, BCL3, IFI27L2, RPLP2, BCL9L, SERP1, UBE2S, WASF2, CLIC1, PIM3, FOXP1, EPS15, DHRS7, SRSF2, SSBP3, EIF3E, SLC2A3, RPL28, CARD16, RGS10, ARL6IP1, DGUOK, CHMP4A, USF2, ZFAND5, P2RY8, SMAD7, PTPRA, MYH9, ATP2B1, RPS19, PMAIP1, CCDC186, BOD1L1, ISG20, SH2D2A, RGCC, PDE3B, SELENOK, IL6ST, HNRNPUL1, PSMD8, ANP32E, SCP2, APOL6, SH3YL1, PAG1, DUSP5, MYL12A, LAMP1, S1PR5, UAP1, GADD45B, RNF19A, FLT3LG, SIPA1, PIK3IP1, RAB8A, SPCS2, RPS3, CHCHD2, DGKZ, RPS14, CRIP1, MECP2, N4BP1, PASK, ITM2A, NEDD8, TMEM160, CANX, EIF3A, SRSF3, ARHGAP15, SIGIRR, ATP6V0E1, ATM, TC2N, NSA2, MAF1, PLEK, CDV3, ARPC1B, NR4A1, BRK1, SUB1, PPP2R5C, SPINT2, SLC35E1, ZFP36L1, IGF2R, PPP1R15B, GAPDH, CALM2, CD8A, PSTPIP1, ARPC5L, GRB2, NFKB1, FABP5, DDX39A, ARHGAP9, HNRNPR, HLA-DQA1, SPON2, COX6B1, TUBB4B, NELL2, POLR2K, PLAAT4, ANP32B, SAT1, TCF25, HSPB1, ARL4A, CDK13, TRIM8, ALKBH7, ABLIM1, KDM6B, SKP1, RPS8, GSTK1, RPL32, GMFG, EEF1B2, BZW1, PNRC1, MAP3K1, PPP1R15A, NSMCE3, TACC1, HAUS3, ITGB7, CYRIB, RPL22, SH2D1A, WDR74, HSPH1, PCSK7, NDUFB2, NDUFAB1, YAF2, NDRG1, SMDT1, IFNG, PABPC1, RPS15, INTS6, CORO1A, ZBTB10, KBTBD2, SNX3, ZNF331, NAP1L1, RABGAP1L, AP2M1, RPL39, LYPD3, IDS, CAPNS1, B3GNT2, DDX21, ISCA1, MSN, CCNL1, ADAR, TUBA4A, SRRT, OTUB1, DUSP2, SRSF4, OTULIN, HMGB2, H2AZ1, CHD7, CST7, CCDC88C, IFI6, CCND3, POMP, GGA2, RPLP0, PYHIN1, SMG1, G3BP2, EIF2A, PDCD4, VAMP2, MT-CO2, DDOST, CALM1, SRPK2, MAP3K8, LRPAP1, ITGAL, UHMK1, FKBP11, PSME4, ARL4C, SYAP1, IER5, FGFBP2, LGALS1, SOCS1, SDF4, RPL5, MTPN, PARP8, DBI, DYNC1H1, RPS24, SQSTM1, SRSF5, TGFBR3, PSAP, PRKCH, LAG3, RPS10, TSPYL2, CMC2, SURF4, ELOVL5, GZMH, APMAP, GLCCI1, MAL, EML4, RSBN1L, SUMO2, BORCS5, SIRT7, ZNF207, LYAR, HSP90B1, ZC3H12A, TRIR, BTG3, ZFP36L2, NFKBIA, UXT, ELOB, TOP1, CCPG1, MCRIP1, HNRNPA1, RPS3A, FOS, SLA, ITGB2, EMP3, VMP1, LCP1, SESN3, RPS27A, RNF213, FNIP1, IRF2BP2, CFLAR, UTRN, SETD1B, IFI16, PSME2, TMED9, TOMM7, RNF166, TERF2IP, GRAMD1A, DSTN, PSMB8, SIRT2, TLE4, RPL31, RPL36A, HOPX, CTSC, ANXA6, RALY, MT-CO1, NDUFA6, RPL13, IDH2, BTN3A2, NDFIP1, NCOA7, STAT4, RPL13A, SPN, CIB1, ITGA4, NR3C1, HERPUD2, ITGA6, PTPN7, COX7C, WDR1, NOP53, IL21R, H2AX, RAC2, FOSB, CYTIP, SP100, CD47, TIPARP, SELENOW, CBX4, PTP4A2, DNAJC11, ARPC2, BCL7C, UBE2K, PPP1R18, MYL12B, UBE2A, TAP1, GNAI2, ENC1, SMC3, CAPZA1, ARF1, SSR4, TGFB1, IRS2, RPS20, SUPT16H, NDUFS6, SRSF9, CD48, VPS28, RHOF, ANXA7, MAPK1, TPST2, SH3KBP1, KLF6, MED10, RIPOR2, PFDN5, TTC39C, B4GALT1, FMNL1, GNB2, RGS22, IKZF1, WDR83OS, YPEL5, RRBP1, REEP5, RPS5, SGK1, RHOH, CAP1, EMB, RPL7, WDR11, TLN1, CLIC3, UBA52, SMAP2, RPL6, TMBIM1, ORAI2, S100A6, HNRNPA3, YWHAB, PTPRE, ARHGDIA, GADD45A, JMJD1C, GZMK, BBC3, WIPF1, ZNF276, LPGAT1, ZBTB1, PRSS23, SYNE2, MXRA7, RAB18, RGS21, NACA, DUSP21, TNFSF9, TENT5C, MBP, PIP4K2A, SUPT5H, CXCR3, CAPN2, MYC, DAZAP2, TUBA1C, NSD3, SLC38A1, KPNA2, OASL, SLC38A2, KLF10, CD53, RPL14, MT-ND2, CCR7, PRDX5, EZR, APEX1, TRAPPC10, OXNAD1, CSNK1D, DDX24, IL2RB, ST3GAL5, MAPRE2, FYB1, CEBPB, TGOLN2, TRABD2A, BIRC2, MRPS6, ZBTB7A, DNAJC1, DDX3X, RETREG1, ST13, NFE2L2, AREG, MPC1, NCOR2, TMSB4X, RPS17, SNRPB, REL, RPL10, SPCS1, BEX4, OGA, NCOR1, HLA-DQB1, FCRL6, RPS29, STK4, IDI1, CHST12, MRPL10, RPS18, GNB1, NDUFC2, MYADM, TUFM, GSTP1, TNFAIP3, RAP1B, YWHAQ, TXN, PPP4C, ZFYVE28, RGS2, H3-3A, YY1, CD63, RABAC1, PMEPA1, RPL7A, LDHA, SRGN, PRF1, IL10RA, CD81, SELPLG, RORA, RPL35A, EMD, RNF168, CTSS, CASP8, RPL18, SYNE1, KLRG1, ATXN1, RAC1, SVIP, RPL27, IL23A, CCL4L2, HERPUD1, A1BG, RPL27A, PDCD10, DOK2, PTPN4, RHOG, VAMP8, RPN2, NR4A2, PSMB3, FAM177A1, TRAPPC1, RPS27L, ANKRD13D, PRMT2, SPPL2A, HCST, LMNA, APBA2, ORAI1, ZDBF2, FOSL2, UBC, RUNX3, DUSP1, MGST3, TXNIP, ESD, RPL4, HSPD1, RANBP2, RPS4X, SERTAD1, CDC40, C9orf78, B2M, FBXW5, SERF2, NXT1, PPP1R12A, ICAM3, CMC1, FTH1, CHLSN, ELL2, HLA-DPB1, FBXO7, PKN1, MCL1, CD5, TOB1, AURKAIP1, SAP30BP, RCAN3, GNPTAB, PSMB2, ODC1, TMEM165, RPL18A, NDUFB7, HSPE1, LY6E, COPS9, DBF4

Column: 41467_2023_43181_MOESM12_ESM.xlsx-Supplementary_Table_S16_TOPDEGb-gene
Caption: Effector memory and Cytotoxic effector cells were identified (Supplementary Fig. 18A, B, Supplementary Data **9**)  Supplementary Dataset 9
Genes (1139): FOS, COX5B, PRDX5, HMGN2, ALG13, KLRD1, CD247, SPON2, RBX1, MXD4, H2AJ, RIPOR2, XRCC5, SRSF2, COPS6, PSME2, FAM177A1, GZMH, HSPD1, SATB1, VAMP8, RPS10, PPP1CB, ZFP36, SKAP1, ARF5, PLEKHA2, ARIH2, UBB, SUB1, IL2RG, MGAT4A, PGK1, IL7R, TACC1, FBL, AP2S1, DDX21, DDX6, PPP4C, ACTR2, SEC11A, PSAP, CD44, IL10RA, EEIG1, ARPC5, OPTN, CCDC57, GPR183, LLGL2, BAX, RABAC1, IFRD1, ZEB2, MAPKAPK2, RPL36, RPL14, LAMTOR1, PPP1R14B, TUBB4B, NOP53, KDM6B, LYST, FBXO34, ARRB2, RPS8, DUSP2, HIF1A, PLIN2, ISCA1, APOBEC3G, MYC, CMC2, RANBP2, TOMM7, MAPRE2, FABP5, VASP, TAMALIN, CITED2, NDFIP1, RPSA, LRRC75A, DUSP10, CAMK4, C12orf57, JAK1, GOLGA4, METRNL, BLOC1S1, RPS27, FTH1, SMDT1, RPL31, AREG, MYL12A, CD8B, IER5L, CAST, IFNG, TTC39C, USP3, UAP1, GABARAPL1, STK4, KLRG1, CTDNEP1, FAM133B, BTN3A2, C1QBP, TNFRSF1B, RPL15, UBE2F, CTSC, CALM2, SETD1B, RALGAPA1, RAB18, KLF6, STOM, PTPRA, DDX3X, RPL18, NAP1L1, RPL12, SSBP4, ARPC2, JPT1, SYNE1, HNRNPA1, RTF1, ARHGDIB, HMGN3, UFD1, TSPYL2, LSM8, TXK, RPL7A, SLBP, SP100, ARMH1, EEF1A1, ARL4A, HSPE1, RASGRP1, PPP1CA, ANP32E, P4HB, RNF126, KDM5A, CCDC107, ID1, NSMCE3, SMAD7, HSPB1, RPS26, SERINC5, PFDN5, ODF2L, GZMM, ZFYVE28, RPS6, ARID1B, SYTL3, SLC75A1, TRMT112, ARPP19, RHOA, CST7, BCL9L, RSRP1, ARPC3, MT-ND5, YBX3, SVIP, GNG5, DSTN, RPL18A, OAZ1, ATP5PO, S100B, FHIP2A, TMBIM1, SPOCK2, RPL36A, ELOB, EPS15, SERPINB1, GPCPD1, SUPT16H, IFI6, TPM4, CDC40, ITM2A, CD63, SPSB3, IFI27L2, PRKCB, TRAPPC1, BUB3, OXNAD1, FCMR, B2M, SAP30BP, SAMD9, TPST2, TPM3, SERPINB9, NEDD8, RPS17, RPL38, SCP2, NHERF1, PTPN7, ABHD17A, UBE2A, RNF138, RPL35A, GLCCI1, HNRNPR, GRK2, ACTR3, LTB, ARL4C, DGKZ, TMEM243, RHOG, EIF2A, EIF4B, ARF1, RPS2, ARF4, RALY, MRPS33, PIK3IP1, ANP32B, SLC7A5, ZNF276, TLE5, RPS16, ARHGEF1, CDK2AP2, RPL27A, MAGOH, PRPF40A, HLA-F, COX8A, DUSP4, CD8A, OTULIN, SRPK2, RPS15A, CCND3, PIK3R1, RPLP2, RAB5IF, CD74, RPS12, RER1, SELENOK, H3-3A, IL23A, CD7, HNRNPA3, UBE2S, ARL6IP5, BICDL1, CMC1, RNPEPL1, MPC1, UXT, PTMA, DBI, CIB1, IDS, BHLHE40, RUNX3, KBTBD2, TFRC, MIDEAS, MCRIP1, SMG1, BORCS5, PDCD4, WNK1, CCNL1, MYL12B, LAG3, PPP1R15A, YIPF5, AHNAK, RPS19, TFDP2, CFL1, ADD1, RRBP1, CD69, SLC38A1, EIF2S3, C12orf75, NUB1, ISG20, SPPL2A, SLA, MSN, TGFBR2, DOCK8, RHOH, NFE2L2, NDUFAB1, CLDND1, TC2N, HMGB1, ANXA7, RPS27A, SNAPC1, SERTAD1, TMED9, AP2M1, RPL21, AKAP13, NR4A1, SRRM2, EML4, TMBIM6, ADGRE5, BCL7C, CAPZA1, PLEK, RASSF1, ACTN4, ICAM3, RAB27A, ITGA6, CEP78, MYL6, GSTP1, SH3GLB1, TRABD2A, CHCHD10, RHOF, ANKRD11, HSPH1, PLP2, EEF2, STK10, FAM107B, PREX1, HLA-A, LAMP1, DIAPH1, VAMP5, CCDC12, GZMA, EIF3E, CAPN2, HLA-DRB5, IGF2R, CCL5, IL21R, GATA3, CEMIP2, PLAC8, RPS13, ZEB1, SRSF9, REEP5, CDC42EP3, YPEL3, NDUFS5, CCSER2, CD55, FLNA, ORAI2, NOSIP, UBA52, SCAND1, PCSK7, IL4R, HCLS1, ZAP70, AUTS2, PTPN4, RIOK3, HLA-DQB1, ITGB7, RASSF5, MRPL10, CTSS, NXT1, RPN2, POMP, MRPS6, LAIR2, PNRC1, PTP4A2, NDUFA6, PSME4, RPL8, ZNF331, ATF7IP2, ELOVL5, RPL39, NCK2, RPL10A, TAPBP, BPTF, MYH9, RPL10, RGCC, AP1M1, JUN, BCAP31, SPN, CNOT2, TXN, MAZ, RPL30, AURKAIP1, TUBA1A, SOCS3, WDR74, RGS10, RPL41, IRF2BP2, BRD7, IRS2, AKIRIN2, ARHGAP30, UBXN4, RPL24, VPS28, GMFG, CD53, HAUS3, UTRN, CEBPB, SMAP2, G3BP2, ZFP36L2, NKG7, ITGB1, CANX, YWHAB, GADD45A, CYTIP, KTN1, SELENOT, IMPDH2, RSL1D1, BRD2, H2AZ1, APMAP, HLA-DPB1, RPL13A, USF2, ZFPM1, RPL4, CARS1, MAL, LSM5, PMAIP1, TPT1, NEU1, MACF1, PSMB1, CD27, CCDC88C, PYHIN1, TSEN54, MXRA7, MED10, TMEM160, HNRNPA2B1, KLF2, BTG1, RPL13, APBA2, BUD31, CD3G, CCNDBP1, NDUFC2, C1orf56, SH3YL1, FNIP1, SH3KBP1, ARF6, ARHGDIA, S1PR5, SPINT2, MTPN, KIF5B, NFATC2, GALNT11, EIF3H, TXNIP, DNAJB6, STAT4, ITGB2, SKP1, ARPC4, SRSF7, NR3C1, HERPUD1, SELENOS, BRK1, AGO2, HLA-B, SLC35E1, TRAPPC10, EMB, PSMB9, HOPX, OGA, CD99, SCAF11, DHRS7, RPS18, TLN1, TNFSF9, APBB1IP, CASP4, TMEM9B, FBXW5, PDIA6, SKIL, COPE, ARID4B, DYNC1H1, SURF4, VAMP2, GTF3C1, DRAP1, YY1, PHACTR2, RAP2B, GZMK, RPL22, ARPC1B, GNG2, EFHD2, FOSL2, C1orf21, PDIA3, CD3D, DNAJA1, MMP24OS, CHD1, EMC3, SYTL1, SPCS1, RCAN3, GPR65, BEX3, SH2D1A, RPL23A, GSTK1, RPS19BP1, CARD16, TLE4, COX7C, SERP1, DDX39A, RPL37A, CHMP1B, EZR, ARHGAP15, FAM89B, SLFN5, COMMD6, MAML2, EVL, MT-CO1, LAMTOR4, TUBA4A, RPL36AL, TOB1, CCNH, SELPLG, RPS9, BOD1L1, RPS21, GGA2, SSR4, ANKRD13D, MECP2, CLIC3, SNX9, LEF1, ARID5B, RAB8B, BBC3, EEF1B2, HLA-DPA1, PAG1, ATM, SSNA1, JTB, CHD7, RPLP0, PAFAH1B1, PPA1, SEC61B, TMX4, TMEM123, S100A10, PBXIP1, RAPGEF1, SRSF3, SDF4, UHMK1, PRELID1, DDX46, HDAC1, ZC3H12A, NSA2, HNRNPUL1, VIM, RPL34, SIRT2, POLR3GL, COPS9, RABGAP1L, BACH2, CD48, AP3S1, PAXX, A1BG, ORAI1, ITGAL, HP1BP3, C19orf53, PPM1G, RNF19A, PTPRC, YWHAZ, H2AZ2, OTUB1, ATP6V0E1, PPP1R12A, BSG, EHD1, RPS29, PSMB8, NAF1, UQCRB, RPS23, GZMB, ARHGAP9, NDUFB10, ADRM1, RTN4, RPL11, FBXO7, PLEKHO1, PTPRE, PMEPA1, RPL29, SFXN1, EIF3A, PIM3, LY6E, SOCS1, LDHA, IFI16, SPCS2, CYCS, RPL35, DDX24, RNF213, ROCK1, PPP1R15B, ZBTB1, VPS4B, RALA, BIN2, RGS1, RPL26, PSTPIP1, MYLIP, YWHAQ, RORA, CALR, ARPC5L, PFN1, CCR7, MRPL54, CXCR4, SMCHD1, TRAT1, HSP90AA1, RASGEF1B, KMT2E, FYN, NARF, TAOK3, FYB1, PSMB6, B4GALT1, TNFAIP8, CYBA, BZW1, UPP1, DUSP1, ABLIM1, CHLSN, SGK1, SQSTM1, RILPL2, JMJD6, NFKB1, ACTN1, RPS5, SRP14, MGST3, MAF, APOL6, RPL9, CDV3, ATP6V1F, ABI3, GYPC, S1PR4, SH3BGRL, SLC38A2, RPS27L, PRKCH, ITGA4, CXCR3, PDE3B, RSBN1L, LSP1, CYC1, REL, ACTB, SCML1, GPR18, ZNF207, LYPD3, TANK, RAB2A, RPS3, GBP5, PIM2, EIF3L, TSPO, SMC3, HCST, CDK13, VMP1, SNRPB, TIPARP, AKNA, NDUFS6, DYNLRB1, SLC2A3, ARAP2, H3-3B, TENT5C, PSMB2, WDR1, SC5D, TCF25, HLA-DRB1, CTSD, CASP8, MT-CO2, APEX1, IDH2, IL6ST, CSTB, TERF2IP, FKBP11, PIP4K2A, HAPSTR1, DNAJC1, ARL6IP1, FCRL6, FNBP1, PLAAT4, RPL3, TERF1, PPIA, GAPDH, SPTY2D1, NACA, ITPKB, TTC3, MSL3, IQGAP2, FCGR3A, AIF1, TAP1, FMNL1, RPL5, CLTB, TUFM, PARK7, CREM, RPS3A, ANXA1, WDR83OS, NAA50, NINJ1, ST13, HDGF, DERL1, DGKA, MAP3K1, SIGIRR, RAB8A, POLR2K, PIN1, WAC, SARAF, RPL6, RACK1, SLA2, ATG2A, NR4A2, SSBP3, CCDC186, TMSB4X, MAFF, SF3B2, CCL4, NSD3, SRSF5, LPGAT1, GGNBP2, TAX1BP1, ZBTB7A, P2RY8, BTG2, HMGB2, DAZAP2, S100A11, RPS20, ID3, EBP, HERPUD2, MCL1, UBC, ZFP36L1, TRIM8, ATG12, JMJD1C, GNB1, SNX3, INTS6, ENC1, SAT1, SYAP1, DNAJC3, BTG3, LMNA, SESN3, JUNB, CD47, JUND, NDUFB7, KANSL1, MBP, RAC1, FDX1, DDHD1, SERF2, BIRC2, TCF7, CHMP4A, TGFB1, JMY, FGFBP2, NCOR2, DDOST, SEC11C, CBX4, FOSB, CCL4L2, HLA-E, ATP1B3, TBC1D10C, STUB1, PARP8, ZFAND5, SIPA1, SKI, TUBA1C, SH3BGRL3, ID2, RNF166, LDHB, CLIC1, GNB2, PKN1, PRPF38B, ANXA6, PPP2R5C, PSMC3, YPEL5, PGRMC2, ESD, PPP1R18, KLF10, SEC61G, RAB5C, EMP3, NUCB2, GNAI2, RPS4X, RELB, TUBA1B, GADD45B, SIK3, RPS11, PRMT2, SELL, RPS25, HSP90B1, RAB29, PRF1, MAP2K3, ZNHIT1, PASK, MAPK1, RPL17, PABPC1, IFNGR1, GIMAP7, CSNK1D, NCOR1, FLT3LG, TMEM50A, PDCD10, B3GNT2, COTL1, SRGN, RPL28, TNFAIP3, EMD, TMEM165, ATP6AP2, SIRT7, CORO1A, HLA-DQA1, SPAG9, IQGAP1, CDC14A, TGFBR3, ATP6V0B, CHCHD2, CAPNS1, MYO1F, RNF115, COX6A1, RPS15, TMF1, SELENOW, MIER1, GSPT1, CD2, IL32, COX6B1, ADGRG1, SRI, PLK3, STAT3, PRKCA, ATP2B1, FAM53B, OASL, STK17A, PPIB, NELL2, ALOX5AP, PPDPF, COX5A, GUK1, IKZF1, PRSS23, IL2RB, BCL2, MYADM, NFKBIA, SAMD3, DGUOK, IDI1, GRB2, YAF2, RPL7, LMAN2, NCOA7, SUPT5H, POLR2J, C9orf78, TBCB, SH2D2A, CFLAR, RPL32, CLEC2B, ZFAND6, GNAI3, RPL37, DR1, MEAF6, PSMD8, BEX2, MATK, CDK17, DUSP5, ZDBF2, TMEM59, CCPG1, RPL23, MT-ND2, ANXA2, CALM1, GLS, LGALS1, PGAM1, SUN2, THRAP3, MAP2K2, ELL2, WIPF1, SEPTIN7, DEK, ALKBH7, PSMA7, PRR13, TESPA1, FIS1, NR4A3, SS18L2, BCL3, IFITM1, DOK2, COMMD7, FOXP1, ZBTB10, EMC7, PSME1, CD6, GON4L, COX4I1, VPS13C, RETREG1, RPL19, CAP1, SRSF4, CD52, SEPTIN6, ANXA5, MAP1LC3B, NAPA, HLA-DRA, CYRIB, LYAR, ADAR, RPLP1, ELF2, IKZF3, SYF2, CNN2, RPS14, NPM1, CHST12, UBE2L3, S100A6, PRKX, NIBAN1, RPS4Y1, TRIR, DCTN3, EIF4A3, FKBP8, CTSW, LRPAP1, MAP3K8, DBF4, TPI1, RPL27, UBL3, MIDN, SYNE2, NDUFB2, CDC34, TOP1, IER5, PSMD4, OSTF1, IER2, CDC42SE1, SAMSN1, MYO1G, ATXN1, KPNA2, PSMB3, ODC1, NDRG1, BTF3, KLRB1, ZBTB38, LDLRAP1, SUMO2, LRRFIP1, BEX4, RNF168, S100A4, PTPN22, HLA-C, GNLY, WASF2, LCP1, N4BP1, ATP2B4, RPS28, H2AX, RPS24, LAP3, IFITM2, SRRT, CD5, RAC2, HSPA5, SOD2, RGS2, RAP1B, PPP1R16B, GNPTAB, CRIP1, TGOLN2, CD81, BBLN, EID1, GRAMD1A, ST3GAL5, CMIP

Column: 41467_2023_43181_MOESM9_ESM.xlsx-Supplementary_Table_S7_GD_subse-gene
Caption: T cell subsets day 0 (n = 5) compared to day 28 (n = **6**)  Supplementary Dataset 6
Genes (240): DDX5, NFKBIZ, SERTAD1, RPS5, POMP, HOXB2, PLAAT4, MATK, TLE5, UBE2S, ID2, RSRP1, COG3, ZFP36L2, EFHD2, IFNG, PDE4D, EZH2, CYTIP, BIRC2, JAK3, DNAJC3, SNX9, PIM3, MYO1F, H1-2, FYB1, ATRX, MARCHF2, SERPINB9, CD82, JUN, FOSB, SEPTIN2, OTULIN, ID1, H4C3, CNOT6L, SYNJ2, MYL12A, DDX21, CIB1, FTH1, CLEC2B, TPT1, RPL41, NR4A2, MAP3K8, CNOT1, H3-3A, IER5L, CRIP1, HNRNPH3, ACTB, NSMCE3, SELL, H3-3B, ITK, RNF19A, TASOR, PBX4, IL7R, FKBP11, RELB, ODC1, KLF2, MT-ND5, HSPE1, MBNL1, RPL19, LDHA, BATF, RPS17, SLC7A5, BTG1, SEC61G, VAMP2, NCS1, PLP2, ABCA1, FGFBP2, B2M, RPL36A, DNAJB1, BTG2, NXT1, GZMB, H2AZ1, VIM, NICOL1, PSMA2, RPS15A, VMP1, FRMD4B, DUSP2, BBX, CXCR4, RORA, CCL3, MT-ND2, MT-ATP6, HLA-DPB1, GNG2, HIF1A, PPP1R12A, RPL4, NPDC1, CRTAM, ELF1, LUZP1, NAMPT, PPP1R16B, IFI16, EIF3L, TMA7, IRF4, RANGAP1, TNFRSF4, NR3C1, TENT4B, ARL4C, GNLY, H1-10, TMSB10, RNF145, HSPA8, SEPTIN7, STARD7, TAMALIN, FAM107B, ARL4A, APBB1IP, HSPA5, RIPOR2, CBX4, PDCD1, NFKB1, IER5, CPT1A, TP53INP1, YARS1, H2AJ, POLR1F, RAB8B, PARD6G, CD74, RPS16, DUSP1, RPLP1, JUND, PET100, JMJD1C, FASLG, CCL4L2, METRNL, MT-ND3, BIN2, BTN3A2, HNRNPF, HAVCR2, MYADM, MIDN, RPL28, RPL38, RPS10, NHERF1, HSPD1, CCL4, ZBTB43, IER2, SRSF3, GBP5, COX7B, SPCS3, LAG3, ARHGEF1, NDUFA13, SRSF7, DDX27, SRGN, SLC35D1, ZNF267, DUSP10, SUN2, ATF3, FAM177A1, GPR183, GADD45B, STAT5A, EVA1B, S100A9, ZFP36L1, HSP90B1, NCOR2, HLA-C, FURIN, LTB, OAZ1, PPP1R14B, CD3G, NACA, FCGR3A, ICOS, RILPL2, RASSF5, IFITM2, SMAP2, TANK, ABCG1, AGO2, SURF4, BCL2A1, ISG20, MT-ATP8, HLA-DQB1, MT2A, GNB2, IFRD1, DYNLL1, UQCR11, NINJ1, JUNB, CD2, STAT4, RPL17, H2AZ2, RPL36, LDHB, MOB4, MT-ND4L, TXNIP, RPS26, ANKRD44, MT-ND4, RPL31, IRF1, PRDM1, MYC, RPS9, TNIP2
